Paper: PMC2935848
Gene lists read by software from the paper's tables and supplementary files (Rummagene). Names were converted to human gene symbols, whatever the organism studied; row order is not kept.

Column: v1.xml-Table_1-Genes_which_knock-down_increases_autophagy_flux
Genes (61): CAPN1 FABP1 CDKN2D ARSL AMH AGER BAIAP2 BGN ATG16L2 GFER ACKR5 CD300C BPGM EPHA6 EVL CDK5RAP3 CASP1 C5AR1 CATSPER4 CLCN1 ADM SHPK GPR18 COL14A1 CLCF1 COPE COPB2 F12 CHKA C11orf68 RMC1 ARCN1 AURKA CCT4 CAMKV CPNE6 CPAP APLF CD79A DBX1 ATG7 CHRND CKAP5 CEND1 CDCA8 CNKSR2 ADRA1A ASMT EP300 CHID1 CENPE COX5A DDX24 FGF2 CHAF1B ATG5 ADGRB3 CYP27A1 GCM2 GAB1 CXCL12

Column: v1.xml-Table_1-Unnamed_2
Genes (56): HMGCL DOCK8 IRAK3 NFKB1 FCER1A FBXL20 LUC7L3 GJA3 HIVEP2 INTS4 HOXD11 IGF1 MCCC1 HLA-DRB1 KIF5C FGFR1 MBP GNG11 FANCC TAB1 KIF11 NAT9 GTF2IRD2 HMBS GNRH2 MMACHC HRC HNRNPM GABBR2 HSFY2 GRK6 KRT18 WASHC5 MMP10 GJA4 FXYD2 MEGF10 URB2 ITGAV MRPL58 HNRNPK GHSR MKLN1 ERH IP6K3 NOXO1 MATN3 GPX2 GTPBP4 HNRNPU LIF EGLN2 GNG5 H3C14 NLK GNAI1

Column: v1.xml-Table_1-Unnamed_4
Genes (60): OGDH RELN BLOC1S6 PDCL NCR3 PAQR6 MMP17 PSD NPTX1 PLXNA2 RNPEPL1 PPARD STIM1 PPFIA4 SMYD3 P2RX1 NUTF2 NFIL3 PRAF2 NAGK PLAGL2 PDCD5 POLR3G RFX1 PRKAG3 PCGF1 QSOX1 NNMT NUDT1 RELA TACC2 MYL3 PIGY MUC3A PA2G4 PTGER2 PGGT1B PRKCA NUPR1 PAK6 PTMA PRKAA2 PHB2 RORC PFKL PRKCZ RIPK1 SCAMP4 RANGAP1 PLCH2 PFDN2 NPTN PTPRU PLPBP RBBP8 RAB7A NTN3 PTCRA PTPRH PNKD

Column: v1.xml-Table_1-Unnamed_6
Genes (53): TMPRSS5 SIDT1 SORBS3 TPR TNFRSF17 TRAF1 USP19 USP24 TOM1 SIX2 SF3A2 WFDC2 THBS2 ZBTB16 WASF1 RELT SEMA4B STAT3 ZFY TRNT1 SP140 TUBB2A NSA2 UBE2D1 TRIP6 SOD1 TACR2 TAF2 TGFBI SSPN TRPM3 UNC13B SUV39H1 SMARCD1 SHISA5 SORCS2 ELOA USP54 TUBGCP6 TRPA1 UTS2R TRHR UBA6 TRIM8 TLR3 SDHB TNF TSPAN4 TH XPO1 SETDB1 TRIM69 SLC25A19
